Paper: PMC6026144
Source: Rummagene, which extracts columns of genes from supplementary tables. Genes are given as human symbols even where the study used another organism, and not in the table's order.

Column: 41598_2018_28118_MOESM3_ESM.xls-Arkusz1-HEART_gene_name
Caption: Table S2
Genes (309): ABL1 ACP2 ACSL4 AK1 AK2 ANXA1 AP2A1 AP2S1 AP3S1 APEH ARF6 ARG1 ARPC5 ASCC3 ATF1 ATL2 ATOX1 ATP2A2 ATP6V1B2 ATP6V1C1 ATRX ATXN10 AVEN BAX BAZ1B BCL2L1 BECN1 BMS1 C1D C3orf18 C5orf15 CAPN2 CAST CAT CBFB CBX3 CCPG1 CD44 CD99 CDC123 CDH2 CIAO2A CIRBP CNDP2 CNOT9 CNPY4 CORO1C CPSF1 CSNK1G2 CTNNB1 CTNND1 DAG1 DARS2 DDX50 DERL1 DHX36 DHX8 DNAJA1 DNAJA4 DNAJB1 DNAJB4 DNAJC2 DNAJC3 DNMT1 DOCK7 DPY19L1 DSG2 DYNC1LI1 EIF1 EIF2B1 EIF2B4 ELMOD2 ELOVL5 ERG ESRRA EXOSC10 FAF2 FAHD1 FBN1 FDX1 FNDC3B FRG1 FSCN1 FXR1 FXR2 G3BP1 GABARAPL2 GALNT1 GATAD2B GGCT GLRX GMFB GNA13 GNAI2 GNG2 GNG5 GRPEL2 GTF2H1 HECTD1 HINT3 HK1 HNRNPM HSPA5 IDH1 IFRD1 IFRD2 INTS11 ITGA6 ITPRIP JUN JUP KIDINS220 KIF5B KLF9 KPNA1 KPNA4 LARP4 LCLAT1 LIG3 LIMCH1 LOX LRRFIP1 LSM1 LSM12 LSS MAK16 MAN1A2 MAN2B1 MAP1LC3B MAP2K3 MAPK1 MARCHF5 MAT2A MBNL1 MBNL2 MCTS1 ME3 MGST2 MIMS2 MLH1 MLLT11 MPDU1 MRPS5 MTDH MTX3 NAP1L1 NAPG NCAM1 NCKAP1 NDEL1 NDFIP1 NDUFAF1 NDUFV3 NEDD4L NFS1 NFU1 NHERF2 NOL8 NOP14 NOTCH1 NPR3 NUCB1 NUCLEOLIN NUFIP2 OGDH OGFOD1 OSBPL8 P4HA2 PAFAH1B2 PAICS PAIP1 PAK1IP1 PBRM1 PCNT PDCD10 PDLIM7 PES1 PEX11B PGM1 PHB2 PICALM PNPO POGLUT3 POLR2B POLR2C PPA1 PPID PPIL3 PPP1CC PPP1R10 PPP1R12A PPP2R2A PPP2R5C PPP3CA PPP3R1 PRKAA1 PRMT1 PRP4K PRPF40A PSME4 PTGFRN PTMS PTP4A1 PTPA PTPRK PYCR2 RAB14 RAB21 RAB34 RAD23B RARS2 RBM34 RBM5 RBMS1 RDH14 REEP5 RETSAT RFT1 RHOB RND3 RPA1 RPRD1A RPRD1B RRP15 SAMHD1 SCAF1 SCD SCYL1 SDCBP SEC11A SEC22A SEC23A SEC24A SEC24B SEC62 SEPTIN7 SERPINE2 SF3B3 SH3GL1 SLC12A2 SLC12A4 SLC33A1 SLC38A1 SLC38A2 SMARCA1 SNX3 SOD2 SON SOX4 SPCS3 STMN1 STRN STUB1 STX16 STX7 SUCLA2 SYPL1 TAPBP TBC1D4 TBCB TELO2 TGFBI TGM2 THBS1 THEM4 TIAL1 TIMM10 TIMM17A TIMM9 TMCO1 TMED1 TMED10 TMED2 TMED3 TMED5 TMEM192 TMEM41B TMEM59 TMEM87A TNFAIP2 TNPO3 TNRC6A TOM1 TP53 TRIP12 TRRAP TUBB4B TWF2 UAP1 UBE2H UBE3C UBL3 UFM1 URM1 USE1 USP5 UTP11 UTP15 UTP6 VAMP3 VIM VPS35L WDR75 WDR82 XPO1 YWHAE YWHAZ ZFPL1 ZNF638

Column: 41598_2018_28118_MOESM3_ESM.xls-Arkusz1-BLOOD_gene_name
Caption: Table S2
Genes (148): ACSL4 ADPGK AK2 ANPEP ANXA1 AP2A1 AP2S1 AP3S1 APEH ARF6 ARG1 ARPC5 ATP6V1B2 ATP6V1C1 BAX BCL2L1 C5orf15 CAPN2 CAST CAT CBFB CBX3 CCDC71L CD44 CD99 CDC123 CIRBP CORO1C CPSF1 CSNK1G2 CTNNB1 DNAJA1 DNAJB1 DNAJC3 EIF1 ELOVL5 ERLIN1 ESRRA EXOSC10 FRG1 FXR2 GABARAPL2 GALNT1 GATAD2B GLIPR1 GLRX GNA13 GNAI2 GNG2 GNG5 HK1 HNRNPM HSPA5 IFRD1 ITPRIP JUN KIF5B KPNA4 LRRFIP1 LSM12 MAN2B1 MAP1LC3B MAP2K3 MAPK1 MARCHF5 MAT2A MBNL1 MIMS2 MOSPD2 MPDU1 NAP1L1 NDE1 NDEL1 NDFIP1 NOTCH1 NUCB1 NUCLEOLIN NUFIP2 NXT1 OGDH OSBPL8 PAFAH1B2 PDLIM7 PEX11B PGM1 PHB2 PICALM PIK3CD POLR2B POLR2C PPP1CC PPP1R10 PPP2R2A PPP2R5C PPP3CA PPP3R1 PRKAA1 PRMT1 PTMS PTP4A1 PYCR2 RAB14 RAD23B RBM5 RBMS1 REEP5 RHOB SAMHD1 SCAF1 SCYL1 SDCBP SEC11A SEC62 SEPTIN7 SH3GL1 SLC38A2 SLC38A5 SNX3 SOD2 SON SPCS3 STUB1 STX16 SYPL1 TAPBP TBCB TGFBI THBS1 TIAL1 TIMM10 TMED10 TMED2 TMEM59 TNFAIP2 TNFRSF10B TNPO3 TOM1 TRIP12 TUBB4B TWF2 UBE2H URM1 USP5 VAMP3 VIM WDR82 YWHAE YWHAZ
